Source: Rummagene, which extracts columns of genes from supplementary tables. Genes are given as human symbols even where the study used another organism, and not in the table's order.

Genes (14): CDC6, ERBB2, IGFBP4, KRT20, MAP2K4, NOS2, PSMD3, RARA, SMARCE1, STARD3, STAT3, THRA, TOP2A, TP53
Column: pone.0103707.s004.xls-TABLE_S1-Unnamed_1
Caption: **Table S1**  qPCR assays for the assessment of chromosome 17 gene CN. (XLS)  Click here for additional data file

Paper: PMC4123879
